Gene lists read by software from the paper's tables and supplementary files (Rummagene). Names were converted to human gene symbols, whatever the organism studied; row order is not kept.

Genes (8): LSM1 LSM2 LSM3 LSM4 LSM5 LSM6 LSM7 LSM8
Column: supp_052324.115_Table_S1.xls-Sheet1-Date_07_20_2014
Caption: Supplemental Material

Genes (6): LSM1 LSM2 LSM4 LSM5 LSM6 LSM7
Column: supp_052324.115_Table_S1.xls-Sheet1-Unnamed_1
Caption: Supplemental Material

Paper: PMC4536316
